Paper: PMC13214193
Gene lists read by software from the paper's tables and supplementary files (Rummagene). Names were converted to human gene symbols, whatever the organism studied; row order is not kept.

Column: 12974_2026_3800_MOESM2_ESM.xlsx-sTable_7-Unnamed_1
Genes (21): SFTPD, CRP, PDGFRB, FCN2, CHI3L1, TEK, IL7, IL9, VEGFA, SAA1, S100A12, CHIT1, TIMP3, TREM2, IL16, CCL17, CCL22, CXCL8, PRDX6, POSTN, TREM1
